Source: Rummagene, which extracts columns of genes from supplementary tables. Genes are given as human symbols even where the study used another organism, and not in the table's order.

Genes (9): FLT1 FLT4 KDR NRP1 NRP2 PGF VEGFA VEGFB VEGFD
Column: jad-97-jad230934.nxml-Table_6-Gene

Paper: PMC10836573
